Source: Rummagene, which extracts columns of genes from supplementary tables. Genes are given as human symbols even where the study used another organism, and not in the table's order.

Genes (558): FBXO24 TRIM22 RNF149 TRIM11 UBOX5 NFXL1 UHRF1 RCBTB1 KLHL13 LMO7 TRIM69 FBXL17 KLHL8 TOPBP1 PJA2 OTUD7B MTF2 FBXO4 ZBTB48 PIAS2 UHRF2 RNF144A HERC3 TRIM37 ANKIB1 PHF1 TOPORS KLHL7 PDZRN4 CCIN FBXO3 SPSB2 MARCHF4 HERC4 RNF133 ASB8 ASB4 ZFPL1 ASB12 MYLIP CHD5 KLHL1 TRIM39 TRIM68 ANKRD11 PHF21A ZBTB41 ZNF598 RNF40 FBXO30 RLIM ZBTB26 FBXO27 KLHL6 BTBD8 FBXL2 FBXW11 CHFR SIAH1 ZBTB12 MARCHF7 UBE2D1 FBH1 RNF5 CDC34 DPF2 CUL4A RHOBTB2 ANAPC10 RNF150 ASB16 RNF114 SOCS2 RNF220 RNF157 ZBTB2 FBXL20 ZBTB16 KBTBD3 FBXO34 GZF1 RFPL2 MAEA TRIM4 KLHL4 TRIM14 MDM2 DCST1 ANAPC5 TRIM8 ZBTB43 FBXO15 KBTBD4 KLHL29 TRIM33 ZBTB49 RFPL1 ASB6 SPSB3 RFPL3 CBL FBXW12 WDR24 FBXL14 BCL6B FBXO43 SPOP FBXO38 TRAF5 MKRN3 RNF41 KBTBD11 CUL5 ASB10 ZBTB1 MYNN MKRN2 RHOBTB3 ASH2L TRAF7 TRIM54 ZBTB21 MKRN1 PCGF5 MARCHF2 ARIH2 SUGT1 KLHL40 FBXL5 FBXL12 FBXO40 FBXW5 FBXL18 DTX4 KDM2B LTN1 RNF7 TRIM42 CHD4 ZBTB45 ASB5 FBXO9 RNF14 RAB40A TRIM17 KLHL9 ASB13 RAD51 RAG2 BFAR BTRC MAP3K1 RNF4 RFWD3 DTX3L TRIM47 KBTBD6 DTX3 KLHL31 HECW1 TRIM74 ZBTB25 FBXL16 ZFAND3 RNF138 FBXL6 TRIM35 RBX1 ZBTB4 RNF10 CUL2 TRIM7 BTBD3 GMCL2 RNF111 NEDD8 RNF31 KMT2C TRIM6 ZFAND5 FBXO39 UBR1 FBXO16 FBXO17 RNF11 TRIM25 TRIM36 BTBD6 ZBTB7A ZBTB46 KAT6A ABTB1 MEX3C RAD18 CUL4B VPS8 RNF216 ABTB3 LRSAM1 UBE3B FBXO7 ZNRF1 SOCS1 TRIM15 MAPKBP1 RNF122 RNF141 NEURL1 ECT2 ARIH1 CUL7 BRAP WSB2 SIAH2 KLHL41 BMI1 CDC16 BTBD9 KDM2A SOCS4 NACC1 KLHL11 CUL3 FBXO44 TRIM63 FBXW8 ITCH TRIM46 FBXO33 FBXW7 PDZRN3 BTBD7 RNF38 PEX2 TRIM43 TRIM34 PJA1 BIRC2 VPS18 OTUD7A HECTD2 FBXW10 ZBTB8A RNF146 BACH1 RNF139 BAZ1A RNF32 TULP4 RNF17 FBXO21 ZSWIM2 SOCS7 CBLL1 TRIM23 TRIM73 TRIP12 VHL TRAF6 PIAS1 FBXO11 CBLB KLHL22 TRIM48 ZBTB11 RNF2 FBXO31 CTNNB1 MGRN1 PEX12 TRIM38 ZBTB6 MYCBP2 DTX1 ELOC NSMCE1 FBXL22 SYVN1 KLHL12 RNF128 FBXO6 LNX1 RNF166 UBE4A KLHL5 RAB40C HACE1 KLHL2 AMFR UNK MID1 KBTBD2 TRAF2 ATRX ZBTB14 RNF13 PIAS4 ASB14 BTBD1 PRPF19 ZBTB34 ANAPC2 UBE3A FANCL TP53BP1 ASB15 NEDD4 RNF121 PCGF6 ANAPC7 TRAF3 VPS11 WWP1 RNF170 DLK2 ZBTB18 ZFYVE19 MARCHF6 KLHL14 MNAT1 ZBTB35 FBXO5 TRIM55 TRIM9 KLHL10 ZBTB32 ZBTB3 MDC1 PCGF2 RNF148 TRIM31 MIB1 FBXW2 NHLRC1 ZMYND11 KEAP1 RNF34 TRIM58 RHOBTB1 KBTBD8 ZBTB44 MID2 RC3H2 RNF39 ASB9 NACC2 LZTR1 RNF24 NEDD4L XIAP RNF144B HECTD1 CCNB1IP1 MEX3B SF3B3 TRIM3 FBXO2 AIRE ANAPC1 TRIM5 ZNRF2 ZBTB22 FBXO41 TRIM65 HIC1 TRIM61 UBE4B PEX10 RNF8 FBXW4 TRIM67 RNF130 APC KLHL24 RNF115 FBXO42 FBXL3 PML RNF217 FBXO25 FBXO8 RNF19B RAB40B ASB2 RNF19A KLHL27 RNF25 PCGF1 TRAF4 RCHY1 DDB1 ZBTB5 KBTBD7 ENC1 SOCS5 VPS41 HERC2 SHPRH LONRF3 FZR1 ASB3 ZBTB33 TRIM56 RNF135 RNF152 GTF2H2 ASB17 FBXO28 ZBTB39 MEX3D RNF112 ZBTB10 RNF26 SH3RF1 ASB11 SMURF2 RCBTB2 SH3RF2 NOSIP MARCHF3 RUFY1 CHD3 SOCS6 TRIM10 HERC6 CGRRF1 ELOA2 FBXL4 CNOT4 NSD2 WWP2 RNF20 TRIM45 RNF6 ZBTB20 PHF7 ZNRF4 DTX2 FBXO32 KLHL21 PMEPA1 KLHL28 WDR59 HECW2 TRIM59 STUB1 TRIM52 CCNF RNF123 ZBTB9 FBXO46 TRIM2 TRIM26 PPIL2 DET1 RNF187 TRIM41 KLHL32 BARD1 WSB1 FBXO22 TRIM60 CUL1 RNF44 HERC5 UBR5 BIRC3 IBTK ZBTB24 ANAPC4 UBR3 COP1 DZIP3 FBXO10 FBXW9 SMURF1 NSD1 PATZ1 ZBTB7B RAG1 CDC27 RNF103 UBE3C SOCS3 IVNS1ABP MARCHF5 FBXL19 TRIM40 HUWE1 UTRN TRIM13 PRKN CBLC FBXL15 UBR2 FBXL13 KLHL42 HIC2 BIRC7 BTBD2 SLX4 RNF167 PIAS3 UBQLN2 CDC20 KLHL15 G2E3 CDC23 RABGEF1 BRCA1 RNF125 TRIM24 ZFAND6 RNF126 FBXL7 SKP1 KLHL3 MARCHF9 TRIM21 HERC1 LGALS3BP FBXO36 TRIM32 LNX2 MDM4 ASB1 RING1 CISH NFX1 TRIM28 BCL6 SKP2 NEURL2 ANAPC11 ABTB2 AREL1 LRP6 SPSB4 CDC26 TNFAIP3 ELOA TRIM50 RNF151 TRIM49 ZMIZ1 ZBTB17 FBXL8 RNF113B DPF1 ASB7 GAN RBBP6 CPSF1 RAPSN BACH2 ANKFY1 HLTF TTC3
Column: pone.0022595.s005.xls-E3_ligase_Wnt_screen-Shortname
Caption: producing greater than two-fold reduction of Wnt signaling in HEK293 cells (Figure 1B and **Table S1**)  E3 ligase Wnt pathway primary and secondary screen data. (XLS)  Click here for additional data file

Genes (24): AMFR ZFYVE19 RNF146 TRIM11 RNF6 RNF7 RNF186 RNF126 ASB14 SPSB3 RFPL1 RHOBTB2 HERC5 MKRN2 ZBTB32 ZFAND5 UBOX5 LONRF3 TRAF7 MEX3D ZBTB48 CYLD UTRN TOPBP1
Column: pone.0022595.s005.xls-E3_ligase_Pool_deconvolution-Unnamed_2

Genes (10): LEFTY2 VAMP1 GAD1 AXIN2 TNKS TNKS2 RNF146 AXIN1 LEFTY1 SP5
Column: pone.0022595.s006.xls-QRT-PCR_PRIMERS_PROBE_SEQUENCES-Gene
Caption: RNAi induced by 2 µg/ml doxycycline. Targeting sequences used for RNAi are available in **Table S2**  Sequences used for RNAi and qRT-PCR. (XLS)  Click here for additional data file

Paper: PMC3143158
